Paper: PMC10620976
Gene lists read by software from the paper's tables and supplementary files (Rummagene). Names were converted to human gene symbols, whatever the organism studied; row order is not kept.

Column: Table1.XLSX-Table_S4-Unnamed_7
Caption: Click here for additional data file
Genes (40): ACSL5, AMER1, B3GLCT, B4GALT1, BEST2, CCDC186, CHPF, CTSC, DUSP1, ELMO2, ELP6, EPCAM, FKBP10, FN1, GALNT12, GALNT4, GALNT6, GANAB, GPA33, HEXA, HPSE, IKZF4, LITAF, MINK1, NID2, PLEKHG5, PRDM9, PROS1, RARRES1, REST, RHBDD2, SCAMP4, SLC37A3, SLC9D1, SRGAP3, TECPR1, TMEM231, TMEM259, TMEM43, UNC119B

Column: Table1.XLSX-Table_S4-Unnamed_13
Caption: Click here for additional data file
Genes (49): ACOX2, ARFGAP3, ARHGAP12, BOD1L1, CAPNS1, CCNY, CEP68, CLIP4, COPS7B, CYB5A, DCTN5, DDX10, DDX4, FAM117A, FASTKD2, FIS1, GOLPH3, GTSE1, GTSF1, HIBADH, HIKESHI, HMCES, IFT56, ITGB1BP1, KLHL12, KLHL8, MKS1, MYZAP, NAMPT, NDUFB5, NEK6, PMPCA, PNP, POLD3, PRMT1, RAB9A, RAC1, RRP12, SELENOH, SENP1, SRP9, TASOR2, TENT2, TMEM267, TRIM17, URGCP, VBP1, WDR48, ZFYVE19

Column: Table1.XLSX-Table_S4-Unnamed_16
Caption: Click here for additional data file
Genes (223): AASDHPPT, ACP5, ADD1, AMER2, ANKRD35, AP1S1, APLP1, APLP2, ARB2A, ARSA, ASPM, ATOSB, ATP13A1, ATP2B1, B3GNT4, B4GALT1, BBIP1, BCL2L13, BRD4, BRPF3, C9, CALR, CASC3, CBX6, CCNF, CDAN1, CDH1, CDH2, CINP, CKAP2L, CLCN7, CLDN6, CNN3, CPVL, CSNK1A1, CTBS, CTNNA1, CTSA, CXADR, CYP20A1, CYYR1, DBNL, DCT, DENND5B, DND1, DPY30, DSTYK, DUOXA2, E2F6, EFNB1, ELAVL2, ELOA, EMC7, EPX, ERLEC1, ERO1A, FAABTP, FKBP2, FMN2, FNBP1, FNDC3A, G2E3, G6PD, GABPB2, GBA1, GDAP2, GINM1, GJA4, GK5, GNS, GRIP2, GUSB, HLA-DMA, HMMR, HOMEZ, HSP90B1, HSPA12A, HSPBAP1, INTS3, IPO13, IQSEC2, IRF6, ITGA6, ITM2A, KCNQ1, KDM4B, KIAA0513, KIF14, KIF19, LAMA5, LAMP2, LATS1, LDLRAP1, LITAF, LMF2, LMO7, LRP1, LRP10, LYN, LZTS2, MAML1, MAP6, MAPKAPK2, MARCKS, MFF, MGAT1, MINK1, MIS12, MMACHC, MNT, MORC2, NBEAL1, NEDD4L, NOXA1, NUCB1, NUMA1, OPHN1, OSBPL8, OTULINL, P2RX4, P3H3, P4HB, PACSIN3, PALS1, PCDH9, PCMTD1, PCNP, PDIA3, PDIA6, PDXK, PLD3, PLEKHG5, PLEKHH1, POM121, PPP1R12B, PPP1R18, PPP1R3B, PRCP, PRRG2, PRTG, PTDSS1, PXYLP1, QRSL1, RAB10, RAB11FIP1, RAB19, RAPGEFL1, RAVER1, RBFOX2, RBMX2, RBPJ, RCE1, RNF44, RPN2, RRS1, RUBCNL, SALL4, SAPCD2, SEC24A, SEMA4D, SERPINA1, SERPINI1, SESN2, SH3BP4, SHCBP1, SHOX2, SIK3, SLC12A9, SLC15A4, SLC25A18, SLC25A42, SLC36A4, SLC41A2, SLC43A2, SLC6A9, SMG6, SMIM12, SNX12, SNX19, SRGAP2, SRPK1, STARD3, STAT5B, STK17A, SULF1, TAP1, TFAP2C, TM9SF3, TMEM138, TMEM150A, TMEM176B, TMEM35A, TMX2, TMX3, TPTE2, TRAM2, TRIP10, TSC1, TSC2, TSPAN13, TSPOAP1, TXNDC5, TYRP1, TYW1, UPK1B, USF3, USP8, VLDLR, WDTC1, WNK2, WNK3, WSB1, WSB2, YOD1, YTHDF1, ZBTB12, ZC2HC1A, ZFAND5, ZFPM1, ZMYM3, ZP3, ZP4, ZSWIM8

Column: Table1.XLSX-Table_S4-Unnamed_19
Caption: Click here for additional data file
Genes (90): ABCB6, AKAP9, AMER1, ANKRD13A, APP, ARRDC3, ASTL, ATP1A1, ATP2C2, BCL2L2, BRD3, BTG1, BUB3, CCDC186, CCDC69, CDC25A, CDKN1C, CEBPB, CFAP97, CHMP7, CHPF, COL18A1, COTL1, CRYBG3, DAZL, ECE1, EEIG1, EMC1, ENPP1, EPCAM, FAAH2, FAM3A, FBLN1, FBXW9, FHOD1, FOS, FUCA1, GGA3, GPA33, GPAT4, GPR107, IER2, IKZF4, KDELR1, LBH, MAN2B1, MAP3K7, MOCS1, MRC2, MRPS26, NAGA, NANP, NDEL1, NXPE3, OSTM1, P3H3, PANK3, PCYOX1, PDE6D, PDIA4, PLEKHA6, PPP1R14C, PRDM10, PRKCSH, PRMT6, PROS1, RACGAP1, RALGDS, RARG, RFX3, RNF167, RSRP1, SCAMP2, SEMA3E, SFXN1, SHROOM3, SLC49A4, SPEN, SYS1, TMED4, TMEM109, TMEM43, UBTD1, UBXN2B, UPF1, UPK1A, WDR82, ZBTB11, ZER1, ZGPAT

Column: Table1.XLSX-Table_S6-Unnamed_1
Caption: Click here for additional data file
Genes (292): ABHD10, ACLY, ACO1, ACOX2, ACTB, ADI1, ADIPOR1, ADISSP, AGGF1, AHCY, AK2, AKAP9, AMER1, AMER2, ANKRD17, AP2B1, AP3D1, ARHGDIA, ARVCF, ATE1, ATF1, ATP11B, ATP1A1, ATP6V1C1, ATRN, AUP1, B4GALT3, BCL2L2, BRMS1, BYSL, CAP1, CAPN2, CAPSL, CBL, CCDC124, CCDC186, CCDC86, CCDC88C, CCNA1, CCNG1, CCNY, CCT2, CCT4, CENPH, CEP43, CHTF8, CLCN3, CNOT10, CNP, COQ10B, CORO6, CRADD, CREM, CS, CSK, CSRP2, CTDSP2, CYB5A, CYSRT1, DBF4B, DCAF17, DCPH1, DCTN1, DDIT4, DDX41, DDX5, DDX51, DENND5B, DLG1, DLG3, DNAJC30, DSP, DVL3, DYNC1I2, ECHDC2, EEF1B2, EEFSEC, EIF3M, ELAVL1, ELOA, EML4, EP400, EPG5, ERCC6L, ETV6, EXOC8, FAM117A, FAM181B, FAM76B, FASTKD2, FASTKD4, FKBP10, FOS, FOXO4, FOXP4, FSIP1, GALE, GALNT12, GALNT6, GANAB, GAR1, GJC1, GNG7, GNL2, GOLGA1, GOLPH3, GRB10, GRIP2, GSTM4, GTSE1, GTSF1, HELQ, HMMR, HNRNPA0, HNRNPH2, HPDL, HSPA8, HSPG2, HTD2, HTT, IFT56, IGBP1, IGFBP1, IGSF11, IKZF4, INKA1, IPO9, IQCB1, ITGA3, KAT7, KIAA2013, KIF4A, KLHL12, KLHL28, KRTCAP3, LIMD2, LONRF2, LRRC24, LRRC8A, LTBP3, MAGI3, MAP7D2, MAPRE2, MARK4, MARVELD3, MBP, MCM2, MFSD2A, MGAT2, MINK1, MIOS, MKRN2, MKS1, MRPL9, MSANTD3, MYBL2, MYCL, NACC1, NANOS1, NBEA, NCOR1, NCSTN, NDEL1, NID2, NIF3L1, NOVA1, NRBP2, NRM, NUDT3, NUSAP1, OPHN1, P3H3, PARD3, PARP16, PARPBP, PELO, PGM2L1, PI4KA, PICALM, PLEKHG5, PLSCR2, PNP, PODXL, POLDIP3, POLR3C, POU2F3, PPDPF, PQBP1, PRDX1, PRKRA, PROS1, PRPF31, PTGFRN, PTP4A3, PTPRC, RAB1A, RAC1, RAPGEFL1, RASSF3, RAVER1, RBM24, RBM28, RC3H1, REPS1, RHOC, RNF167, RNF170, RNF19B, RNMT, RPL13A, RPLP1, RPS2, RPS29, RPUSD4, RRP12, RSL1D1, RYK, SCAI, SCRN3, SDCBP, SEC13, SELENOH, SELENOK, SELENON, SERINC2, SETBP1, SF1, SFSWAP, SFXN1, SH3BP4, SHCBP1, SHF, SHOX2, SLC35A4, SLC6A9, SMARCA4, SNTA1, SNX19, SPAG7, SPIRE1, SQSTM1, SRP9, STAT3, STC2, SULF1, SYS1, SYT16, SYTL2, TBATA, TBL3, TFAP4, TJP1, TM2D2, TMED10, TMED4, TMEM184B, TMEM266, TNF, TNRC18, TRABD, TSC1, TSEN34, TTF1, TXN, UAP1, UBE2G2, UBE2J1, UBE2Z, UBIAD1, UBN2, USP28, USPL1, VAC14, VAMP4, VASP, VRK3, VTI1A, WBP1L, WDR46, WDR93, WNK2, YAP1, YWHAH, YWHAQ, ZBTB10, ZBTB35, ZFP91, ZGPAT, ZNF142, ZNF839, ZP3, ZP4

Column: Table1.XLSX-Table_S6-Unnamed_4
Caption: Click here for additional data file
Genes (10): BTG4, CATSPERE, CDC25B, CEP104, KRT8, NASP, RPL12, SIRT4, SOX3, TRA2B

Column: Table1.XLSX-Table_S6-Unnamed_7
Caption: Click here for additional data file
Genes (134): ACLY, ACO1, ACOX2, ADGRF1, ADISSP, AK2, AMER1, ANXA11, AP2B1, AP3D1, ATF1, ATXN3, B3GLCT, B4GALT1, BYSL, C7orf57, CAB39, CCDC124, CDC42SE1, CDCA5, CIMIP5, CNP, CSNK1G1, CUEDC2, CUL2, DCAF17, DCPH1, DCTN1, DDX51, DNASE2, DUSP1, DVL3, ECM1, EEF1B2, EEIG2, EIF4A1, ELAVL1, EPCAM, ETV6, FN1, FOXH1, GALNT12, GANAB, GAS7, GPT, GPT2, GSTM4, H2AC21, HBP1, HELLS, HHIPL1, HIF3A, HIGD1A, HS2ST1, HSPG2, HTR5A, IFI35, IGSF8, IKZF4, KLHL13, KLHL7, LITAF, MAK, MAPKBP1, MARCHF10, MELK, MINDY1, MINK1, MKRN2OS, MLEC, MOB1B, NAA25, NACC1, NCOR1, NFYA, NHSL1, NOD1, PELO, PFN1, PI4KA, PICALM, PKHD1L1, PLEKHG5, PLSCR2, PNP, POLDIP3, PPARD, PRKAR2A, PRMT1, PTGES3L, PWP1, RAB1A, RAF1, REST, RFX5, RGL2, RNF167, RPS29, RPUSD4, RRP8, SELENOH, SELENOK, SELENON, SETD7, SFXN2, SLC15A2, SLC9D1, SMARCB1, SQOR, SQSTM1, SRSF4, STAT3, STIM1, SUPT20H, TACC1, TENT2, TFAP4, TMCC1, TNN, TRIM13, TRIM17, TRIM7, TTC22, TTC28, TTF1, TVP23C, VRK3, WDR93, WEE2, ZBTB11, ZBTB35, ZFP2, ZMYM4, ZNF326

Column: Table1.XLSX-Table_S6-Unnamed_10
Caption: Click here for additional data file
Genes (14): ATP5MC3, BTG2, DBI, GAS1, H3-7, LEFTY1, NONO, PRMT1, RPL30, RPL32, RPL36AL, RPS17, RPS27, TLCD2

Column: Table1.XLSX-Table_S8-Table_S8_List_of_RNA-binding_protein_detected_in_A_mexicanum_and_X_laevis_and_their_function
Caption: Click here for additional data file
Genes (12): ELAVL1, ELAVL2, FUS, KHDRBS3, KHSRP, NOVA2, NUCLEOLIN, PTBP1, PUM2, RBFOX1, YBX1, ZFP36

Column: Table1.XLSX-Table_S9-Unnamed_1
Caption: Click here for additional data file
Genes (18): AKAP1, CAPRIN1, DDX24, DGCR8, EIF3D, EXOSC5, FBXW7, LIN28B, MATR3, NOL12, PHF6, RBM10, SDAD1, SLBP, SRSF9, TARDBP, WDR43, YWHAG
